Paper: PMC5613183
Source: Rummagene, which extracts columns of genes from supplementary tables. Genes are given as human symbols even where the study used another organism, and not in the table's order.

Column: etm-14-04-2969.nxml--Gene_symbol
Caption: total of 8 hub genes were also obtained for module 2 as shown in **Table III**  Topological properties of the hub genes in module 2DLDNDUFB5ACTR6NDUFAB1MRPS35DDX1PTGES3MDH1
Genes (28): DPM1, ACTR6, PCMT1, SNRNP27, ATP5PB, PTGES3, PSMB1, DYNLL1, NDUFAB1, MRPS35, SLIRP, RTRAF, LAMTOR3, NDUFB3, ACTR10, DLD, POMP, HSPE1, COPS5, SRP9, EIF3J, DDX1, MDH1, PSMD10, NDUFB5, METTL5, COX7C, GHITM

Column: etm-14-04-2969.nxml--Gene
Caption: total of 8 hub genes were also obtained for module 2 as shown in **Table III**  Topological properties of the hub genes in module 2DLDNDUFB5ACTR6NDUFAB1MRPS35DDX1PTGES3MDH1
Genes (8): DLD, ACTR6, NDUFB5, MDH1, DDX1, MRPS35, PTGES3, NDUFAB1
